Source: Rummagene, which extracts columns of genes from supplementary tables. Genes are given as human symbols even where the study used another organism, and not in the table's order.

Genes (5): ERGIC1 LGI4 SCYL2 SYNE1 TOR1A
Column: v1.xml-Table_3-Subject

Paper: PMC2754703
